Gene lists read by software from the paper's tables and supplementary files (Rummagene). Names were converted to human gene symbols, whatever the organism studied; row order is not kept.

Genes (7): ACSM2A CORIN FN1 HLA-DQB1 ITGAV LDLR LRRC8E
Column: fped-10-895074.nxml--Unnamed_0
Caption: predictions have further reduced this number to 7 potential variants spanning in 7 genes (**Table 1**)  List of potential candidate rare variants the in consanguineous family with EO-IBDITGAVFN1CORINACSM2ALDLRLRRC8EHLA-DQB1

Paper: PMC9178107
